Paper: PMC8656283
Source: Rummagene, which extracts columns of genes from supplementary tables. Genes are given as human symbols even where the study used another organism, and not in the table's order.

Column: Table_8.xlsx-S8_Table-S8_Table_List_of_driver_genes_identified_by_the_OncodriveFML_analysis
Caption: regions/genes based on functional mutation (FM) bias (39). As shown in Figures 5A–C and **Table S8**  Click here for additional data file
Genes (51): SZT2, PEF1, LY6G5C, PLXNB3, PGK2, NPC1, SPHK2, NOP56, ADAMTS13, SMIM7, PHF21B, ATP5F1A, TGFB1I1, CHID1, EEF2, MRPL13, ZNF281, F9, POLR2M, CARD6, NELL2, ARHGAP31, ANKZF1, IGSF21, ZC2HC1C, UQCC1, TP53, DNAL1, ECH1, C6orf89, PTCH1, PNPLA6, IKBKB, RORA, CHCHD2, BAD, STMN1, STMP1, GRIP2, SH3BGRL3, MXRA7, GPATCH1, POU3F2, POLR2E, KHDC3L, WASHC4, DHODH, CEP85L, PRDM9, GRIA4, TZMP1

Column: Table_6.xlsx-S6_Table-Unnamed_3
Caption: in noncoding regions (8 in 5’UTRs, 1 in 3’UTRs, and 11 in introns) ( **Table S6**)  Click here for additional data file
Genes (38): COMMD8, MICOS10, PLA2G5, CEP85L, BAD, WDR87, TEDC2, ARPC3, PLIN4, ADGRB3, LRRC3B, NPC1, CLK3, CT45A9, LRRTM3, USP8, PLB1, PCDHA3, SLFN13, GLYR1, PI16, SERTM1, PLPPR4, DHODH, FAM171A2, PTGDS, ARHGEF2, SLC15A2, CHCHD2, KNSTRN, TNFAIP2, OLR1, RPS27, LTBP1, NPAP1, EZH2, OR2F2, PTPRD

Column: Table_7.xlsx-coding_sequence-S7_Table_List_of_frequently_mutated_genes
Caption: in coding regions, 5’UTRs, 3’UTRs, and introns (defined in Materials and Methods; listed in **Table S7**)  Click here for additional data file
Genes (601): MYO3B, ZNF804A, MDGA2, DOCK10, ZNF609, EPHA10, MYO18B, SPATA20, HECTD1, FN1, NALCN, GABRE, CACNA1E, NPR1, MMRN2, MYH7, TMEM132D, DOT1L, THSD7A, TLN1, EYS, NLRC5, JMJD1C, PSG6, ADAMTS19, MYH3, ATP10B, UBR4, TCHH, BANK1, ABCA4, TMEM232, DCC, ANK2, KCNH8, ADCY1, ADCY8, NELL1, CKAP5, RP1, HDAC9, CDKL5, IGFN1, TECTA, ARHGEF2, VWA3B, TDRD6, CYP17A1, BRINP2, FSHR, NCKAP5L, SLFN5, AXDND1, LRRC3B, RGS11, HCN1, CACNA1F, SLC4A10, MAGEC1, LPA, SIM1, TP53, CADPS, SPHKAP, EPHA8, FSTL5, MEIS2, FBN2, USH2A, ADAM7, IVL, VPS13B, TEX11, ABCC11, TERB1, TCP11L1, PCDHB6, HELB, PRKCB, WNK1, LRRK2, CMYA5, PREX1, ATRX, PPP1R9A, NLRP5, TLN2, ZNF318, PCDHB16, NOTCH2, RYR1, RASGRP3, FSIP2, PLXNA3, ANK3, LRP1, C16orf96, PTGFR, MYO15A, KMT2A, KANK4, MEFV, SPTA1, ITGAX, MYBPC3, APOB, ANKRD30A, SPOCD1, TNN, CFHR5, CREBBP, ADCY4, FNDC1, SLC22A25, PCDHB4, CD163L1, GRM8, ATP1A1, C6, UBASH3A, CARD6, WDR33, SRRM2, SLIT2, MYOM3, CHRNA9, MBD5, PSME4, REV3L, DNAH3, MROH2B, PCDH9, AKAP13, BRD10, TIMELESS, MYH13, EIF2AK3, ATP2C2, FMN2, GLIS3, BRD1, HUWE1, ADGRV1, NEB, NES, MYO16, IRS2, TTBK1, ULK1, ADAMTSL3, OTOF, WWC2, TEX15, TSPEAR, GPRIN1, SPATA31D1, ZIM2, SH2D7, POLQ, EYA2, CRACD, FREM3, PARP14, BLTP1, ANKRD11, RTL1, ROBO1, C14orf39, PTPRB, NEFM, SIGLEC1, KDM4C, CACNA1H, EML5, FSTL4, SHROOM3, NBAS, PRUNE2, DCAF4, TRIP11, TMPRSS11F, MAGEC3, MED12L, DDX60L, CELSR1, CELSR2, MAMLD1, NCOA3, PDE6C, PIGQ, ABCC8, HMCN1, XKR4, EP400, CNBD1, PLCL1, STAB2, KDR, FLT4, POM121L12, CCDC88B, FLNC, WDFY4, TENM4, ADGRB2, CELSR3, LATS1, STARD13, OTOL1, PYGB, TG, NTMT2, DCAF4L2, FAT4, TCP11, CNKSR2, ZNF521, NALF1, GREB1L, RREB1, ROS1, STK11IP, ABCB5, USP29, SPEF2, SVEP1, TRPM3, ADAMTS2, PRDM16, PATJ, ZEB1, BRD4, NOS1, ARHGAP35, ALMS1, SYT16, AHRR, CNTN3, PCDHA1, ZFHX3, F8, ZFHX4, PTPRD, LRRC7, C10orf71, ADGRG4, DCHS2, CHD5, CADPS2, ALPK2, F5, KLHL4, EPHA3, ANKRD30B, ALOX15B, TGFB1I1, INTS5, CNGA3, SYNPO, HIVEP3, DLG2, NLRP4, CFH, FREM1, NCOR2, ZNF536, MAEL, PLEC, PTPN13, OAS3, DNAH9, NRG3, SPAG17, NPAP1, ZSCAN10, SORL1, DSCAM, PCDH7, SCN9A, IHH, LEPR, SPTB, SHROOM2, PDE10A, TIE1, HCFC1, FRY, ZNF208, STOX1, PIK3CG, SPEG, ASXL3, HHIPL2, PCDH1, NOTCH1, PCDH15, TENM1, FRMPD4, PCDHGA1, FAT2, SLFN13, DHX34, MUC12, ROBO3, MYOCD, FZD9, ABCA7, KCNT2, ATRNL1, BRWD3, DCAF8L1, GAA, ZMAT4, GCN1, TNRC18, PCDHB8, GIN1, ATP8B4, BCORL1, URGCP-MRPS24, TRIO, TEP1, MRC1, UNC80, DNAH6, PKHD1, XIRP2, TACC2, ITGAM, EPB41L3, AHNAK, STAB1, FLG, DIDO1, ATP13A5, BICRAL, FAM47A, UNC13C, RIMS2, MYH4, PPP1R3A, LCP2, STARD9, KASH5, L1CAM, NBEA, DIP2A, C6orf118, TTBK2, SACS, ADGRG7, TRANK1, NLRP12, BSN, HELZ2, SLC36A2, PBRM1, TAF1L, RHOT2, LRBA, CHD4, NELL2, ROR1, NOS3, AK5, NHS, MSH4, WDR7, ST18, ITGAD, CPS1, CUBN, ARHGEF10L, USP26, MYO9A, FCGBP, ADAMTS20, RIMS1, ZNF804B, CDH9, C7, CACNA1A, LAMC3, NYAP2, MEGF8, DNAH7, CILP2, GARIN3, AHNAK2, SLC8A1, KIF1A, ARFGEF2, BNC2, MKI67, FREM2, SLC49A4, NRAP, SPEN, CTNND2, GRIN2A, ATP13A4, SAMD9L, CFAP47, TRIOBP, PTPN21, VWDE, CEACAM8, FAT1, ADGRB3, PTPRZ1, MACF1, PDE3A, SLC4A9, MYLK3, FRYL, KALRN, OPCML, CPAMD8, DNAJC13, RP1L1, AKAP6, FBN1, SLC4A4, SIPA1L2, BCL9L, TPTE, RBM19, IBSP, FAM135A, FLNB, PRRC2C, NEBL, KLHDC7A, SGIP1, PTPRN, BRINP3, ZC3HC1, CYP4A11, FBXO40, GRIA2, CREB3L4, TMPRSS11B, TANC1, CUX2, EPHA6, TTLL6, A1CF, PKDREJ, MDN1, MAP2, BPIFB6, ABCA6, CCDC88C, RBP3, CC2D1A, AR, BIRC6, PLCE1, GRIN3A, PCDHB5, PRRC2B, SI, TRPM5, PRDM14, ACACB, WDR87, NACA, BLM, ANKRD24, SHANK1, RBMXL2, PLXNC1, DMXL2, CD93, BTN1A1, CDON, BTBD8, IGSF10, UMODL1, GAREM1, MYH8, GNAS, ZNF541, CHD7, PEAR1, SLCO1C1, LMTK1, KIAA1210, CASS4, NCAN, VWF, BCHE, SMCHD1, ZNF831, SDK2, PKD1L1, FSCB, LAMA2, MUC5B, PTCH1, SETD1A, ZEB2, GREB1, CRB1, ZMIZ1, RELN, ERICH6, NOTCH3, PLPPR4, EPG5, GRIN2B, SLC8A3, SYNE2, HGF, VPS13A, FCRL4, DYNC1H1, CDH23, RESF1, ATP13A1, MYCN, TTC21A, ACAN, PXDNL, RTTN, DPP10, CEP112, MS4A14, ZNF469, ABCA13, FLG2, GPR158, VCAN, NACAD, KIF6, FOXR2, ITPRID1, PCYOX1L, ERICH3, FAM135B, WDR17, GRIK2, FAM171A1, MATN4, FCRL5, FLNA, ZFYVE26, DOCK5, DNMT3B, KNDC1, NWD1, PTPRF, REXO1, DLC1, NYNRIN, MUC17, EPHA5, SNED1, SPTBN2, PLIN4, NAV3, PKHD1L1, CNTNAP2, IL16, AK9, CTNNA3, DYNC2H1, ADGRA1, CDYL2, LAD1, TNFAIP2, MYO7B, KANK1, ADAMTS7, MANBA, MYEF2, DAB2, UGT2B11, FAM186A, ADGB, TNIK, ARID1B, KLC1, PRSS38, SLC6A16, GRIK4, SEZ6L, CSMD2, ADAMTS12, ARID1A, TGM6, CNGB1, MYO3A, MYO1H, ABCA9, SYNE1, PKD1, GLI2, RADIL, VGLL3, SYT3

Column: Table_7.xlsx-5UTR-Supplementary_Table_S5_The_list_of_frequently_mutated_genes
Caption: in coding regions, 5’UTRs, 3’UTRs, and introns (defined in Materials and Methods; listed in **Table S7**)  Click here for additional data file
Genes (9): POLR2M, NPC1, PES1, RPL18, CHCHD2, SPHK2, NELL2, DHODH, PPME1

Column: Table_7.xlsx-3UTR-Supplementary_Table_S5_The_list_of_frequently_mutated_genes
Caption: in coding regions, 5’UTRs, 3’UTRs, and introns (defined in Materials and Methods; listed in **Table S7**)  Click here for additional data file
Genes (11): TEX35, RBM48, FCRL5, TZMP1, PHKG2, BAD, OPRM1, ACTMAP, C4orf17, ZNF780B, MUC19

Column: Table_7.xlsx-introns40nt-Supplementary_Table_S5_The_list_of_frequently_mutated_genes
Caption: in coding regions, 5’UTRs, 3’UTRs, and introns (defined in Materials and Methods; listed in **Table S7**)  Click here for additional data file
Genes (277): NAV3, MEGF8, ECEL1, NOS1, RFX6, CHIT1, PADI4, GLYR1, ESPL1, ZMIZ2, NPIPB7, ADCYAP1R1, DNAH17, PIEZO1, LUC7L, WWC1, C9, CTNNA2, KCNT1, LGALS4, FRAS1, ACLY, SORCS1, KALRN, COL4A1, CCDC88B, MROH5, ROBO3, AOX1, RPTOR, CACNA2D4, PCCA, SLC5A5, WDR19, COL24A1, PLCB3, COL5A1, ADAM7, SRCAP, COL11A1, ABCA2, COL19A1, NEMF, WDFY4, ACVRL1, NBAS, SPIRE2, CIDEC, CUL9, KIF1A, PTPN14, ITGA10, CADPS2, HUWE1, BLTP1, MAST1, HDAC5, PCDH15, TIMELESS, RPS6KA4, ARHGAP4, PLB1, SORCS3, COL9A2, TJP3, ANKRD30B, DOCK3, COL27A1, CLCN1, COL17A1, DIP2B, TMEM63B, PLEKHA4, NRXN3, PIP5K1C, TACC3, DIP2A, ARL17A, CDC42BPA, EVC2, LRP1, PCDHA9, PCDHA6, NPHS1, PLCB1, ROS1, CUBN, COL22A1, BIN2, CLPP, ADAMTS13, ASTN1, COL4A6, MCF2, TNNI2, ITGA7, CAMTA1, TMEM59L, POMGNT1, CDH23, SI, SLIT2, DROSHA, CARMIL3, CLCNKA, PPFIA2, PTPRN2, COL3A1, POLR2A, ACTN1, HMCN1, PHACTR2, LPA, DOCK5, SAXO4, PKD1L1, FBN3, CFAP61, CPAMD8, GABRB3, EFR3B, COL7A1, COL4A5, ITIH4, MAT1A, MEGF10, CACNA1S, RIF1, KCNAB1, KIF21B, TEX35, COL1A2, ZP2, SLC12A5, MYH13, C1R, FARP1, ARHGEF11, PTPRD, CARD10, MUC19, PTPRH, DNAH2, FRYL, PDE2A, PKHD1L1, CACNA1H, SIDT1, CACNA1C, CDHR2, NEB, LAMA2, TLN1, RGS11, USP24, COL9A1, FCRL2, ABCC8, PCDHA5, FLNC, KPTN, SPATA20, COL16A1, MMP17, ANKRD31, VAV2, SHKBP1, PCDHA10, ATP13A3, MROH2B, TMEM63C, PCDHA8, RYR1, NFATC4, STXBP2, CYP2A7, PER1, BMX, HERC1, PTPRM, COL5A3, MYO1C, BOLA2B, KHSRP, STAB1, MADD, USH2A, MPDZ, SORL1, JAKMIP1, DNAH9, DNAH3, SNX8, NALCN, COL1A1, TRDN, MAPK8IP3, STMN4, PXDNL, FLT4, RIMS2, UBR4, AMPH, MYH1, ATP11A, INTS1, STAB2, VWA1, DNAH8, SYNE1, PCDHA1, CYP2C19, COL4A4, USP48, CNGB1, MED12, THADA, NDRG1, ITPR1, CFAP65, NUP210L, CACNA1F, ADAM12, PPFIA4, PCDHA2, ATG2A, CACNA1A, SBF1, ERBB4, GOPC, NOTCH2, MED12L, SMG9, PCDHA4, TH, HSPG2, CFAP45, PKHD1, MACF1, MYH6, SLIT1, MYH2, FER1L5, PTCH1, SPTA1, ADAMTSL1, PCSK4, UNC80, PCDHA3, TRPM5, ABCA13, ALDH1A2, PLCE1, COL13A1, OPRM1, LTBP1, VPS13D, CACNA2D1, RELN, TMC6, ADAM11, PCDHA7, FAM135B, SNX25, SLC6A13, MYO3B, DISP3, UNC13A, DOP1B, PKN1, FBN1, FBN2, NLRP5, NELL2, PLXNB2, INPP5A, LAMA5

Column: Table_7.xlsx-introns18genes-Supplementary_Table_S5_The_list_of_frequently_mutated_genes
Caption: in coding regions, 5’UTRs, 3’UTRs, and introns (defined in Materials and Methods; listed in **Table S7**)  Click here for additional data file
Genes (15): ERBB4, PER1, ROS1, DROSHA, PTCH1, COL3A1, FAM135B, MED12, CAMTA1, FLT4, NDRG1, CTNNA2, NOTCH2, PTPRD, COL1A1

Column: Table_5.xlsx-S5_Table-Unnamed_1
Caption: 52 mutations representing different types of alterations, including 39 substitutions and 13 indels ( **Table S5**)  Click here for additional data file
Genes (22): DYRK3, FLG2, IBTK, KCNN2, FRMPD3, RPS27, PTCH1, TP53, CASZ1, DHODH, MISP, HERC5, BIRC6, TTN, AMBRA1, ADGB, BAD, ALG10B, MYCN, TCHH, SCAP, SCNM1
